Gene lists read by software from the paper's tables and supplementary files (Rummagene). Names were converted to human gene symbols, whatever the organism studied; row order is not kept.

Genes (2321): A2M, AARD, AASS, ABCA8, ABCB1, ABCC8, ABCD3, ABCG1, ABHD14A, ABHD3, ABITRAM, ABLIM1, ABR, ABRACL, ABT1, ACAA1, ACACA, ACADS, ACAP3, ACBD4, ACCS, ACO1, ACO2, ACOT11, ACOT12, ACOT6, ACSL5, ACSS1, ACSS3, ACTG1, ACTL6A, ACTL7A, ACTR1B, ACTR2, ACVR1C, ACYP2, ADA, ADAM23, ADAMDEC1, ADAMTS12, ADAMTS16, ADAMTS19, ADAMTS2, ADAMTS6, ADARB2, ADCK2, ADCY2, ADCYAP1R1, ADD2, ADGRA3, ADGRL2, ADGRV1, ADM, ADRB1, ADSL, ADTRP, AEBP1, AFAP1L2, AFTPH, AGAP1, AGFG1, AGL, AGMO, AGPAT4, AGTRAP, AHNAK, AHRR, AHSG, AIG1, AIM2, AIRIM, AJAP1, AKAP12, AKAP13, AKAP6, AKIRIN1, AKR1B10, AKR1D1, AKR1E2, ALAS1, ALCAM, ALDH1A1, ALDH1A2, ALDH1A3, ALDH1B1, ALDH1L1, ALDH1L2, ALDH2, ALDH8A1, ALDOA, ALDOC, ALG10, ALG10B, ALG11, ALKBH1, ALKBH3, ALKBH4, ALOX5, ALPK2, ALPL, ALS2CL, AMOTL1, ANAPC4, ANAPC5, ANG, ANGPT4, ANGPTL1, ANK2, ANKH, ANKLE1, ANKRD24, ANKRD34C, ANKS1A, ANO1, ANO4, ANP32B, ANXA1, ANXA11, ANXA2, ANXA4, ANXA5, ANXA6, ANXA7, AOX1, AP1S1, AP3S1, AP4S1, AP5M1, APBA1, APBA2, APBB2, APEH, APOBEC1, APOBEC3H, APOE, APP, AQP1, AQP9, ARAP1, ARC, ARF5, ARHGAP15, ARHGAP20, ARHGAP21, ARHGAP22, ARHGAP24, ARHGAP25, ARHGAP26, ARHGAP44, ARHGEF11, ARHGEF28, ARHGEF3, ARID5B, ARIH1, ARMC2, ARMC3, ARSB, ART4, AS3MT, ASAP2, ASCC3, ASRGL1, ASS1, ATG4C, ATG9B, ATP11A, ATP12A, ATP1A2, ATP2A2, ATP2B4, ATP2C2, ATP5PD, ATP5PF, ATP6V0E1, ATP6V1H, ATPAF1, ATRNL1, ATXN1, ATXN7, ATXN7L1, AUTS2, AVL9, AVPR1A, AXL, B3GALNT1, B3GALT4, B3GAT2, B9D2, BAG2, BAG3, BAK1, BANK1, BASP1, BBLN, BBOX1, BBS9, BCHE, BCKDHB, BCL11A, BCL2, BCL3, BCL6B, BCO1, BCR, BDH1, BEND6, BFSP2, BHLHE22, BID, BIRC5, BLOC1S3, BMERB1, BMP7, BMPER, BMPR1A, BOD1L1, BOK, BORCS6, BPHL, BRF1, BRINP3, BRK1, BSPRY, BTBD10, BTBD3, C10orf88, C12orf56, C12orf75, C14orf132, C18orf21, C19orf12, C1QB, C1QL1, C1QL3, C1QTNF3, C1QTNF6, C1orf21, C1orf216, C22orf23, C22orf39, C2orf72, C3, C4A, C4B, C5orf34, C5orf63, C6orf132, C8orf48, C8orf76, C9, C9orf152, CA10, CA12, CA13, CA2, CA8, CAB39, CABP1, CACNA1E, CACNA2D1, CACNA2D3, CACNB2, CACNG4, CACNG5, CACUL1, CAD, CADM1, CADM2, CADPS2, CALN1, CAMK1D, CAP2, CAPG, CAPN5, CAPS2, CARD19, CARD6, CARMIL1, CASD1, CASP6, CASS4, CAV1, CAV2, CAVIN1, CBLN2, CBR1, CBR3, CBR4, CBX8, CC2D2B, CCAR1, CCBE1, CCDC106, CCDC127, CCDC136, CCDC141, CCDC191, CCDC74A, CCDC74B, CCDC78, CCDC80, CCDC88A, CCM2L, CCN3, CCN5, CCNB2, CCSER1, CD151, CD200, CD207, CD209, CD226, CD24, CD33, CD4, CD40, CD44, CD59, CD93, CDC42BPA, CDC42BPG, CDC42EP2, CDH1, CDH10, CDH19, CDH2, CDH4, CDH6, CDIP1, CDK14, CDK18, CDK5RAP1, CDK8, CDKN1C, CDKN2B, CDNF, CDON, CDR2, CDSN, CDYL2, CEACAM1, CEACAM3, CEACAM5, CEACAM6, CEACAM7, CEACAM8, CEBPB, CELF4, CENATAC, CEND1, CEP104, CEP15, CEP164, CEP170, CEP70, CEP72, CERCAM, CERKL, CERS4, CERS6, CES1, CFAP20DC, CFAP74, CFLAR, CGREF1, CHCHD6, CHCHD7, CHDH, CHI3L1, CHL1, CHMP7, CHN1, CHN2, CHST1, CHURC1, CHURC1-FNTB, CIBAR1, CIDEA, CIITA, CIMAP1C, CITED2, CKAP4, CLCA4, CLDN1, CLDN11, CLEC10A, CLEC11A, CLEC2D, CLEC3B, CLEC4C, CLEC5A, CLGN, CLIC1, CLNK, CLYBL, CMBL, CMKLR1, CMSS1, CMTM5, CMTM7, CNN3, CNNM1, CNOT10, CNOT8, CNP, CNPY1, CNRIP1, CNTD1, CNTF, CNTLN, CNTN3, CNTN4, CNTN6, CNTNAP1, CNTROB, COBLL1, COCH, COL11A1, COL11A2, COL12A1, COL14A1, COL16A1, COL1A1, COL23A1, COL27A1, COL28A1, COL2A1, COL4A1, COL4A3, COL5A1, COL5A2, COL5A3, COL6A1, COL6A3, COL8A1, COLEC11, COLEC12, COMMD4, COMMD7, COMT, COPG2, COQ4, CORO2A, COX15, COX16, COX6B2, CP, CPEB1, CPNE4, CPNE7, CPNE8, CPPED1, CPSF6, CPXM1, CRABP1, CREB1, CREB5, CREBRF, CRIM1, CRIP2, CRIPT, CRISPLD2, CRNKL1, CRPPA, CRY1, CRYGS, CRYL1, CSDC2, CSPG4, CSRP1, CST9L, CSTB, CSTPP1, CTBP2, CTBS, CTH, CTHRC1, CTNNA3, CTNNB1, CTNND1, CTSC, CTSF, CTSO, CTSZ, CTTN, CUL1, CUL9, CXCL10, CXCL14, CXCL6, CXXC5, CYB5B, CYFIP2, CYLD, CYP2D6, CYP2D7, CYP2J2, CYP39A1, CYP4F8, CYP7B1, CYRIA, CYS1, D2HGDH, DAAM2, DAB2, DAPK1, DBN1, DBX2, DCBLD2, DCC, DCDC2C, DCLK1, DCP1B, DCXR, DDAH1, DDI2, DDX25, DDX4, DENND3, DENND4C, DEPTOR, DGCR6, DGCR6L, DGKI, DGLUCY, DHRS11, DHRS4, DHRS4L2, DHRS7C, DHTKD1, DIO2, DIS3L, DIS3L2, DISP1, DKK3, DLX4, DMPK, DMRTA1, DNAH3, DNAJA4, DNAJB9, DNAJC10, DNAJC15, DNAJC25-GNG10, DNAJC6, DNER, DNM3, DNTT, DOCK5, DOCK9, DOK5, DPCD, DPH6, DPP10, DPP4, DPP6, DPY19L1, DPY19L2, DPYSL4, DRC8, DSTYK, DTD1, DUSP10, DUSP12, DUSP18, DUSP19, DUSP5, DYNC1I1, DYNC1I2, DYNC2I2, DYRK4, EAF2, EBF1, ECE2, ECHDC2, ECHS1, EDIL3, EDNRB, EEF1AKMT1, EEF1AKMT4-ECE2, EEFSEC, EFEMP1, EFNA1, EFNA5, EFS, EGFR, EHD3, EID1, EIF2AK4, EIF3E, EIF4A3, EIPR1, ELAPOR2, ELAVL3, ELF2, ELFN1, ELN, ELOVL7, EMB, EMILIN3, EML2, EMP2, EN2, ENAM, ENKUR, ENO1, ENO2, ENPP2, ENTPD6, EOGT, EOMES, EP400, EPB41, EPDR1, EPHA4, EPHA5, EPHB1, EPHX1, EPM2A, EPS15, EPS8, ERBB2, ERBB4, ERG, ERICH3, ERICH5, ERO1B, ESCO2, ESR1, ESRRG, ESYT2, EVC, EVC2, EVI2B, EXOC6B, EXOSC7, EXOSC9, EXPH5, EXT1, EXTL2, EYA2, EYA4, EZR, F13A1, F2, F7, FAAH, FABP4, FADD, FADS3, FAH, FAHD2A, FAIM, FAM111A, FAM114A1, FAM13A, FAM149A, FAM149B1, FAM161B, FAM168B, FAM174B, FAM32A, FAM78B, FANCD2, FANCL, FANK1, FAR2, FAS, FASTKD4, FBLN2, FBLN5, FBN2, FBP2, FBXL2, FBXL7, FBXO16, FBXO32, FBXO36, FBXW4, FBXW8, FCER2, FERMT2, FETUB, FGD6, FGF1, FGF14, FGFBP3, FGFR4, FGGY, FHDC1, FHL2, FHL3, FHOD3, FIBCD1, FIRRM, FKBP10, FKBP11, FKBP5, FKBP7, FLNC, FMN1, FMN2, FMO1, FMO2, FMO4, FMO5, FN3K, FN3KRP, FNDC1, FNIP2, FNTB, FOXK1, FOXL2, FRAT1, FRK, FRMD4A, FRMD6, FRMPD2, FRRS1, FRS2, FRZB, FTCD, FTL, FUCA2, FUOM, FUT4, FUT9, FYB1, FYCO1, FZD10, FZD3, FZD6, FZD7, G6PC3, GAA, GAB1, GABARAP, GABPA, GABRG1, GAL3ST1, GALK2, GALM, GALNS, GALNT10, GALNT14, GALNT17, GALNT18, GALNT3, GALNT6, GALNT9, GAP43, GARIN1B, GARIN5B, GARNL3, GART, GAS1, GAS2, GAS2L1, GAS6, GAS7, GASK1B, GATM, GBE1, GCA, GCKR, GCNT1, GCOM1, GDAP1, GDF7, GEM, GFAP, GFPT2, GFRA1, GFRA4, GGACT, GGT7, GHR, GIMAP4, GIT1, GJB3, GJC3, GLB1L2, GLCCI1, GLDN, GLI2, GLIPR2, GLO1, GM2A, GNG10, GNG2, GNG8, GNPDA1, GNPDA2, GOLGA7, GOLGA7B, GOLIM4, GOLM1, GPC2, GPC5, GPM6A, GPN3, GPR146, GPR158, GPR161, GPR19, GPR35, GPR37, GPS1, GRAP2, GRB10, GRIA1, GRID1, GRID2, GRIK1, GRIK2, GRIK4, GRIN2C, GRIP1, GRK3, GRK4, GRM4, GRM5, GRM7, GRM8, GSAP, GSDME, GSG1L, GSR, GSTK1, GSTM1, GSTM3, GSTO1, GSTP1, GTF2E1, GTF2H5, GTF2IRD1, GTF3C1, GUCY1A1, GUCY1B1, GUCY2C, GUSB, GXYLT2, GYG1, H2BC18, HACL2, HADHB, HAPLN3, HAPLN4, HAUS2, HAUS4, HDAC1, HDAC11, HDAC9, HDDC3, HEATR3, HEATR4, HECW2, HERC3, HEXA, HFE, HHAT, HIVEP1, HIVEP2, HJURP, HK2, HLA-A, HLA-B, HLA-C, HLA-DMA, HLA-DQB1, HLA-E, HLA-F, HLA-G, HLCS, HM13, HMCN1, HMGCLL1, HMMR, HMOX2, HNF1A, HNF1B, HNF4G, HNRNPCL1, HNRNPCL2, HNRNPCL3, HNRNPCL4, HOGA1, HOPX, HOXA3, HOXA7, HOXD13, HOXD3, HOXD8, HOXD9, HP1BP3, HPGDS, HPS1, HPS6, HPSE, HS3ST1, HS3ST2, HS3ST3B1, HS3ST4, HS3ST6, HS6ST3, HSD17B12, HSD17B2, HSPA12A, HSPA1A, HSPA1B, HSPA8, HSPB8, HSPD1, HTATIP2, HTR7, HTRA1, IER3, IFI35, IFI44L, IFIH1, IFITM1, IFNK, IFT70A, IGF2BP3, IGF2R, IGFBP4, IGFBP5, IGFBP7, IGFBPL1, IKZF1, IL10RB, IL17RA, IL17RB, IL17RC, IL18R1, IL19, IL1R1, IL1RAP, IL2RA, IL33, IL36R, IL6, IL6ST, ILDR2, IMMP2L, IMPA2, IMPACT, INHBB, INPP4A, INPP4B, INSC, INSIG1, INSL5, INSL6, INTS8, IPCEF1, IPO13, IQGAP2, IRAK3, IRAK4, IRF2, IRF4, IRS1, ISCA1, ISLR, ISM1, ISOC1, ISOC2, ITGA2, ITGA3, ITGA4, ITGAE, ITGB2, ITGB3, ITGB4, ITGB5, ITGB8, ITGBL1, ITIH3, ITIH5, ITPK1, ITPR2, ITPRIPL2, IYD, JAG1, JAG2, JAKMIP1, JDP2, JHY, JKAMP, JMJD8, KANK1, KANSL1L, KATNAL2, KAZALD1, KAZN, KBTBD11, KCNA2, KCNA4, KCNA6, KCNAB1, KCNC3, KCNC4, KCND2, KCND3, KCNF1, KCNIP1, KCNIP4, KCNJ10, KCNJ3, KCNJ9, KCNK1, KCNK10, KCNK13, KCNK2, KCNMA1, KCNMB4, KCNN1, KCNN2, KCNQ2, KCNQ3, KCNQ5, KCNV1, KCTD1, KCTD14, KCTD16, KHDRBS3, KIAA0040, KIAA1549, KIAA1549L, KIF11, KIF17, KIF18B, KIF19, KIF1C, KIZ, KL, KLF10, KLHDC1, KLHDC7A, KLHL10, KLHL14, KLHL5, KLKB1, KPNA2, KRABD1, KRABD4, KRT2, KRTAP5-2, KRTAP5-5, KSR1, KTN1, L3HYPDH, L3MBTL4, LACC1, LACTB2, LAD1, LAMA2, LAMA3, LAMB1, LAMC1, LAMC2, LAMC3, LAMTOR3, LAPTM4B, LARGE1, LARP1B, LARS2, LAYN, LBP, LCK, LCN10, LCP1, LCP2, LCTL, LDAF1, LDB2, LDB3, LDHA, LDLRAD4, LEF1, LEPR, LETM1, LGALS1, LGALS12, LGALS3BP, LGMN, LHFPL3, LHFPL4, LHFPL6, LHPP, LIN7A, LINGO4, LIPC, LMAN1L, LMCD1, LMO2, LMO3, LMO4, LMO7, LMX1B, LNPEP, LOX, LOXL1, LOXL2, LOXL3, LPAR1, LPCAT2, LPXN, LRAT, LRIG3, LRMDA, LRP11, LRP12, LRP5, LRRC14B, LRRC3, LRRC32, LRRC61, LRRC8C, LRRC8D, LRRIQ3, LRRK2, LRRTM4, LSAMP, LSM7, LTBP1, LTBP2, LTBR, LUC7L3, LUM, LUZP2, LXN, LY6E, LYPLA1, LYPLAL1, LYRM2, LYRM4, LYSMD3, LYZ, MAFB, MAGI1, MAGI2, MAGOHB, MAIP1, MAMDC2, MAN1A2, MAN2B2, MANEA, MAP2, MAP2K5, MAP3K4, MAP4, MAPK12, MAPK8, MARK3, MAS1, MAST1, MAST4, MAVS, MB21D2, MBD4, MBD5, MBIP, MBOAT2, MBP, MCC, MCHR1, MCM10, MCOLN3, MCTP1, MCTP2, MDGA1, ME1, ME3, MECOM, MED12L, MED13, MED21, MEGF6, MEMO1, MEST, METAP1D, METTL23, METTL25, MFAP3L, MFAP5, MFSD2A, MFSD6, MGAT4A, MGMT, MGST1, MGST2, MGST3, MICAL1, MIGA1, MISO1, MKS1, MLH3, MMAB, MMD, MMD2, MME, MMRN1, MMRN2, MOB1B, MOBP, MOCOS, MOCS2, MON1A, MORN2, MOXD1, MPG, MPIG6B, MPLKIP, MPV17L, MRI1, MRO, MRPL14, MRPL27, MRPL33, MRPL48, MRPL9, MSH3, MSI2, MSL1, MSR1, MSRA, MSRB2, MSX1, MTCL3, MTERF2, MTFP1, MTFR1, MTHFS, MTMR11, MTR, MTRR, MTUS1, MUC20, MUC21, MYBL1, MYBPC1, MYD88, MYEF2, MYH10, MYH14, MYL12A, MYL9, MYLK, MYO10, MYO16, MYO1B, MYO1E, MYO5B, MYO6, MYOF, MYPOP, MYRIP, MYT1L, MYZAP, NAA25, NAA35, NAALAD2, NAALADL2, NAB2, NABP1, NALCN, NAP1L5, NARF, NAT8, NAV2, NBAS, NBEA, NCALD, NCKAP5, NCOA2, NDC80, NDN, NDOR1, NDRG1, NDRG2, NDUFAF3, NDUFB4, NDUFB5, NDUFS5, NDUFS6, NDUFV3, NEB, NEDD4L, NEIL3, NEK3, NELL1, NELL2, NENF, NET1, NETO1, NEURL2, NFATC4, NFIB, NFS1, NFYB, NHEJ1, NHLRC1, NHLRC2, NIBAN1, NIBAN3, NID1, NID2, NIPSNAP1, NIPSNAP3A, NISCH, NKAIN1, NKAIN2, NKX3-1, NKX3-2, NLRC5, NLRP3, NME5, NME6, NME7, NMI, NMRK1, NOAZFP, NOCT, NOL4, NOL4L, NOS3, NOTCH3, NOX4, NPAS3, NPEPL1, NPFFR2, NPL, NPPA, NPR3, NPTX2, NPTXR, NQO1, NQO2, NR1D2, NR1I2, NR3C2, NRDE2, NRF1, NRG2, NRG3, NRN1, NRP2, NRXN1, NRXN2, NSA2, NSD2, NSF, NSMCE1, NSUN3, NT5C3B, NTAN1, NTNG2, NTPCR, NTRK2, NTSR2, NUAK2, NUDT12, NUDT13, NUDT7, NUF2, NUP93, NUPR1, NXPH1, OAS1, OCA2, OCIAD2, OLA1, OLFM1, OLFM2, OLFML1, OPA1, OPCML, OPN3, OPRM1, OPTC, OR10AD1, OR2D3, OR2S2, OR4C12, ORC1, ORC5, OSBPL11, OSBPL6, OSCP1, OSMR, OTUB2, OXSR1, OXTR, P2RX1, P2RX2, P2RX4, P2RX5, P2RX7, P3H2, P3H4, P4HA3, PABPC4L, PAFAH2, PAK1, PALD1, PALM2AKAP2, PALMD, PAPOLB, PAPSS1, PAPSS2, PAQR8, PARD6G, PARP12, PARP14, PARP16, PARP4, PARVB, PARVG, PATL1, PAX6, PAX8, PAX9, PBXIP1, PCDH9, PCDHA3, PCDHA4, PCDHB10, PCDHB13, PCDHB2, PCDHB3, PCDHB4, PCDHB5, PCDHB6, PCDHB7, PCDHB9, PCDHGA1, PCDHGA12, PCDHGA6, PCDHGA7, PCDHGB1, PCDHGB7, PCGF1, PCGF2, PCGF5, PCM1, PCMTD1, PCMTD2, PCNA, PCOLCE2, PCSK1, PCSK6, PCSK9, PDCD10, PDCD6, PDE1C, PDE2A, PDE3B, PDE4B, PDE4D, PDE4DIP, PDE8B, PDE9A, PDF, PDGFC, PDGFD, PDGFRA, PDGFRL, PDIA5, PDK1, PDK4, PDLIM3, PDLIM4, PDSS2, PDXDC1, PDZD2, PDZRN3, PDZRN4, PEBP4, PECR, PEG3, PELI2, PEMT, PERP, PEX11A, PEX3, PEX5L, PEX6, PFDN1, PFKP, PGAM2, PGGHG, PHACTR2, PHF1, PHGDH, PHKB, PHKG1, PHLDB2, PHLDB3, PHTF1, PHYH, PIAS2, PIDD1, PIERCE1, PIEZO1, PIEZO2, PIGP, PIK3C2B, PIK3CG, PITPNC1, PKIB, PKNOX1, PKP1, PLA2G4A, PLA2G6, PLA2G7, PLAAT3, PLAGL1, PLAU, PLCB1, PLCB4, PLCD1, PLCD3, PLCD4, PLCE1, PLCL1, PLD1, PLEK, PLEKHB2, PLEKHH2, PLEKHO1, PLIN2, PLIN3, PLLP, PLOD2, PLPP5, PLPP7, PLSCR1, PLXDC2, PM20D2, PNKP, PNP, PNPO, POFUT2, POLN, POPDC1, POSTN, POU2F3, PPARGC1A, PPCS, PPFIBP1, PPIC, PPIG, PPIL4, PPIL6, PPM1K, PPP1R1B, PPP1R3B, PPP1R3C, PPP4R4, PRDM5, PRDM8, PRDM9, PRELID2, PREP, PRIM2, PRKACB, PRKAG2, PRKAR1B, PRKCA, PRKCB, PRKCE, PRKCH, PRKCQ, PRKD1, PRKD3, PRKG1, PRKN, PRMT8, PRPF4, PRPF40A, PRPF6, PRR5L, PRRX2, PRSS23, PRUNE2, PRXL2A, PSAP, PSCA, PSD4, PSEN2, PSG1, PSG11, PSG2, PSG3, PSG4, PSG5, PSG6, PSG7, PSG8, PSG9, PSMB9, PSMC6, PSMD5, PSORS1C2, PSRC1, PSTPIP2, PTBP2, PTCHD3, PTCRA, PTGFR, PTGFRN, PTGR1, PTGR2, PTGS2, PTH1R, PTH2R, PTK2, PTK2B, PTPMT1, PTPN13, PTPN14, PTPN5, PTPN9, PTPRE, PTPRK, PTPRN, PTPRS, PTTG1, PTTG2, PVR, PWWP2A, PXDN, PXMP4, PYGB, PYROXD2, QSOX1, QTRT1, R3HCC1L, RAB11B, RAB20, RAB31, RAB36, RAB38, RAB3B, RAB3D, RAB3IL1, RAB7B, RABEP2, RABEPK, RABGAP1L, RAC2, RAD50, RAET1E, RAI14, RALBP1, RALGAPA1, RALGAPA2, RALGAPB, RAMP1, RANBP1, RANBP2, RANBP3L, RAP1GAP2, RAP2B, RAPGEF1, RAPGEF4, RAPSN, RARRES1, RASA4, RASA4B, RASEF, RASGRP1, RASGRP4, RASL11A, RASSF3, RASSF5, RAVER2, RBFA, RBFOX1, RBM33, RBM46, RBM4B, RBM8A, RBMS3, RBMX, RCAN2, RCAN3, RCBTB1, RCBTB2, RDH10, REEP2, RETREG1, RFC2, RFC4, RFX4, RFX5, RGL1, RGS14, RGS16, RGS18, RGS2, RGS6, RGS7, RGS7BP, RGS8, RHBDL2, RHOJ, RIC3, RIGI, RIMKLB, RIMS2, RIMS4, RIN3, RMDN2, RMI2, RMND5A, RNASE1, RNASEL, RND3, RNF212, RNF217, RNLS, RNPEPL1, ROBO1, ROBO2, ROBO4, ROR2, RORA, RPH3A, RPIA, RPL23, RPL35A, RPL37A, RPN1, RPRD2, RPRM, RPS13, RPS14, RPS23, RPS28, RPS6KA2, RPTOR, RRAGC, RSL1D1, RSPH1, RTL4, RTL6, RTN4RL1, RTP3, RUNX1, RUNX1T1, RYBP, S100A1, S100A10, S100A11, S100A13, S100A14, S100A6, SAC3D1, SACK1D, SAFB, SAMD12, SASH1, SAV1, SAYSD1, SBDS, SBF2, SCAND3, SCARA3, SCARA5, SCARF1, SCARF2, SCD, SCFD1, SCN1B, SCRG1, SCRN1, SCTR, SCUBE3, SDC1, SDCCAG8, SDF2, SDHA, SDR42E1, SEC14L4, SEC31B, SEC63, SEL1L, SEL1L3, SELENBP1, SELENOI, SELENOP, SELL, SEMA3C, SEMA3D, SENP2, SERPINA12, SERPINA3, SERPINB6, SERPINB9, SERPIND1, SERPINH1, SERTAD4, SERTM1, SESN3, SETBP1, SETD7, SEZ6L, SFMBT2, SFT2D2, SFXN2, SFXN4, SGCE, SGSM1, SH3BGRL2, SH3BP1, SH3GL3, SHANK2, SHISA4, SHISA6, SHISA9, SHROOM3, SIAH2, SIGLEC6, SIL1, SINHCAF, SIRAL2, SIRPA, SIRPB1, SIRPG, SIRT3, SIRT5, SIX1, SKAP1, SKAP2, SKOR1, SLAMF6, SLAMF8, SLC10A5, SLC12A7, SLC12A8, SLC13A3, SLC14A1, SLC16A13, SLC16A14, SLC17A2, SLC18B1, SLC19A2, SLC1A2, SLC1A4, SLC1A5, SLC20A1, SLC20A2, SLC22A15, SLC22A4, SLC24A3, SLC25A13, SLC25A21, SLC25A24, SLC25A37, SLC25A48, SLC27A3, SLC27A6, SLC29A1, SLC29A3, SLC2A10, SLC2A13, SLC30A4, SLC30A9, SLC35C1, SLC35F3, SLC37A1, SLC37A2, SLC38A1, SLC39A11, SLC39A8, SLC41A1, SLC41A2, SLC44A5, SLC49A3, SLC4A4, SLC4A8, SLC50A1, SLC6A1, SLC6A11, SLC6A17, SLC71A2, SLC75A1, SLC8A1, SLC8A3, SLC9A9, SLCO1C1, SLCO2B1, SLCO4C1, SLFN13, SLIT1, SLIT3, SLITRK1, SLITRK6, SLU7, SMARCA2, SMARCE1, SMCO4, SMIM20, SMIM23, SMIM3, SMOC2, SMURF1, SMYD5, SNAPIN, SNCA, SNCB, SNF8, SNTA1, SOD3, SORBS2, SORBS3, SORCS2, SORCS3, SORL1, SOSTDC1, SOX5, SOX6, SP2, SP6, SPART, SPATA13, SPATS2L, SPC24, SPEF1, SPI1, SPINK5, SPIRE1, SPMIP7, SPOCK1, SPRED1, SPSB1, SPTBN5, SPTLC2, SRA1, SRGAP2, SRGAP2B, SRGAP2C, SRGAP3, SRSF9, SSBP4, SSR2, ST18, ST20-MTHFS, ST3GAL3, ST3GAL6, ST6GAL2, ST6GALNAC5, ST8SIA3, STAM, STAMBPL1, STARD13, STAT5A, STAT5B, STAT6, STC2, STEAP2, STK32A, STK33, STK39, STMN1, STOM, STON1, STON1-GTF2A1L, STUB1, STX17, STX6, STX8, STXBP2, STXBP6, SUFU, SUPT16H, SUPT3H, SUPT4H1, SUSD5, SV2A, SVEP1, SVIL, SWT1, SYCP2L, SYCP3, SYF2, SYK, SYNC, SYNJ2, SYNPR, TAC3, TAF4B, TAF7, TAFA2, TAGLN2, TANC1, TBC1D4, TBX15, TBX18, TCAF2, TCERG1L, TCF4, TCL1A, TCP11L2, TEAD1, TEKT1, TENM4, TENT5C, TEX44, TF, TGFA, TGFB1, TGFBR3, TGFBRAP1, TGIF1, THAP3, THBS2, THNSL2, THRB, THRSP, THSD7A, THTPA, THUMPD3, THY1, TIAM1, TIAM2, TIMM9, TIMP3, TINF2, TIPRL, TK2, TLK1, TLR3, TLR6, TM4SF1, TMBIM1, TMC4, TMC6, TMC8, TMCC1, TMCC3, TMED10, TMEFF2, TMEM100, TMEM108, TMEM116, TMEM117, TMEM121, TMEM126A, TMEM132B, TMEM132D, TMEM132E, TMEM135, TMEM138, TMEM141, TMEM144, TMEM14A, TMEM150C, TMEM163, TMEM17, TMEM177, TMEM185B, TMEM186, TMEM200A, TMEM204, TMEM216, TMEM220, TMEM221, TMEM223, TMEM231, TMEM235, TMEM243, TMEM267, TMEM278, TMEM35B, TMEM37, TMEM41B, TMEM50A, TMEM51, TMEM63A, TMEM80, TMEM86B, TMEM98, TMOD1, TMTC1, TNC, TNFAIP6, TNFRSF10B, TNFRSF10C, TNFRSF10D, TNFRSF18, TNFRSF19, TNFRSF1B, TNFRSF21, TNFSF11, TNFSF12, TNIP2, TNN, TNR, TNS3, TOM1L1, TOMM22, TOMM7, TOP1MT, TOP2A, TOR3A, TOX2, TOX3, TP73, TPD52L1, TPD52L2, TRAF1, TRAF3IP2, TRAM1L1, TRAPPC1, TRAPPC9, TRDN, TRERF1, TRH, TRHR, TRIB1, TRIB3, TRIM10, TRIM2, TRIM25, TRIM35, TRIM44, TRIM55, TRIM58, TRIM68, TRIP6, TRMT6, TRPA1, TRPM7, TRPS1, TSACC, TSEN15, TSLP, TSPEAR, TSPO, TSPYL5, TST, TTC13, TTC22, TTC3, TTC4, TTC5, TTF1, TTYH2, TUBA1A, TUBA1C, TUBB2A, TUBB3, TUBB4A, TUBB4B, TUFM, TUSC3, TVP23B, TVP23C, TVP23C-CDRT4, TWF1, TWIST1, TXLNB, TXNDC16, TXNRD2, TYK2, TYR, UBALD1, UBASH3B, UBE2F, UBE2V1, UBE3D, UBL3, UCHL3, UCMA, UGDH, UGGT2, UGT1A6, UMPS, UNC13C, UPP2, USH2A, USP31, USP39, USP40, UST, VANGL1, VAPA, VASH1, VASN, VAV3, VAX2, VCAN, VDR, VEPH1, VEZT, VIPR1, VIT, VLDLR, VPS13C, VSTM2A, VWA5A, VWA5B1, VWF, WDFY1, WDFY3, WDR11, WDR25, WDR43, WDR53, WDR72, WDR89, WIPF2, WNK4, WNT5B, WNT7A, WSB1, WWTR1, XAF1, XBP1, XKR4, XKR5, XKR9, XPA, XPC, XPO5, XPO7, XRCC2, XRCC3, XRCC5, XYLT1, YBEY, YES1, YPEL2, YWHAB, YWHAH, ZBP1, ZBTB10, ZBTB16, ZC3HAV1, ZCCHC2, ZDHHC14, ZDHHC2, ZFAND6, ZFHX4, ZFP36L1, ZFP37, ZFP69, ZFPM2, ZFYVE28, ZHX1-C8orf76, ZIC2, ZMAT2, ZMYM6, ZMYND8, ZNF112, ZNF121, ZNF124, ZNF195, ZNF20, ZNF200, ZNF205, ZNF22, ZNF23, ZNF233, ZNF239, ZNF248, ZNF280D, ZNF282, ZNF286A, ZNF337, ZNF34, ZNF35, ZNF395, ZNF414, ZNF438, ZNF439, ZNF440, ZNF467, ZNF48, ZNF491, ZNF516, ZNF518B, ZNF519, ZNF536, ZNF554, ZNF555, ZNF556, ZNF560, ZNF575, ZNF605, ZNF606, ZNF608, ZNF622, ZNF641, ZNF652, ZNF669, ZNF674, ZNF69, ZNF697, ZNF704, ZNF705A, ZNF705B, ZNF705D, ZNF705G, ZNF749, ZNF763, ZNF768, ZNF770, ZNF771, ZNF780A, ZNF878, ZNF891, ZNHIT3, ZPBP2, ZRSR2, ZUP1, ZZZ3
Column: Data_Sheet_1.xlsx-mouse_to_human_ortholog-ortholog_name
Caption: target genes encompass many cell types, showing some degree of overlap (Figure 3 and **Supplementary File**)  Click here for additional data file

Paper: PMC8495168 (part 1 of 2)
